Paper: PMC5466323
Gene lists read by software from the paper's tables and supplementary files (Rummagene). Names were converted to human gene symbols, whatever the organism studied; row order is not kept.

Column: pone.0179125.s020.xls-table1_nogwas-gene_name
Caption: eczema, and 40 to rhinitis. S8 Table contains the list of all disease-associated proteins. **S9 Table**  Complete list of all proteins associated to asthma, eczema and rhinitis (GWAS-derived data excluded).Gene names are provided as common (HGNC) gene names and protein names as UniProt accessions.(XLS)  Click here for additional data file
Genes (172): CPNE4 SOCS3 PDE4D ACTL9 TIMP3 ADGRB3 MYBPH TNC PHF11 RAD18 IL10 ZNF365 PARP1 NOS2 IL12B POSTN HAVCR1 PINX1 CCL22 NAV1 HLA-DQA1 EPB42 HERC2 FLG KRT19 LRRC4C GSTP1 CFTR MAPK10 ADRB2 VNN2 CXCL10 HRH1 TNF TBXA2R KIF3A CAT NPY NRG3 ORMDL3 ALDH2 CCDC80 SELP ZMYND8 SYNPR DNAH5 GLB1 G2E3 WAS ZNF423 IRAK3 PLAU HLA-DRB1 IL6 PAX3 IFNG EDN1 DOCK2 IFNL3 GABBR2 EYA2 LAMA1 HLA-DPB1 CXCR3 CDHR3 MAPK8 NQO1 IL1B TSLP ARG2 TRPA1 ARG1 SCNN1A LBH NAV2 MMP9 LSAMP SPINK5 PLA2G7 MMP10 PTPRD IL4R CCL24 NEDD4L CYSLTR1 EMSY CACUL1 RAD50 THRA CCL17 SNRPB2 PDE4B AKAP6 FTH1 GSTM1 IL21R ADORA1 PPARA CD14 HLA-G VNN1 IL1RN CTNNA3 IL36R TGFB1 HNMT IL33 RAB39A AREG PIP5K1B S100A8 TMEM62 TENT5A CYSLTR2 NPSR1 MUC7 THBS4 ADCY2 SELE LTBR ICAM1 HLA-DQB1 CREB5 SCGB1A1 CXCL14 NRDE2 ADAMTS1 PYHIN1 RNASE3 CCL11 CCL2 CGN IL33R IL4 MYB HMOX1 CCR3 POLI CHI3L1 GSTA4 TMEM132D CCL5 TNKS WDR36 BCL2 SLC25A21 GRIN2B PPP2CA CST1 ALOX5 NR1D1 CAV3 CARD11 BEST1 PTGS2 PARVB HSD11B2 VIP VEGFA CCR5 B4GALT1 BGLAP IL13 MICAL2 LTC4S PKP1 TNIP1 PTGDR2 IL5 MTUS2 ALB PTGIR

Column: pone.0179125.s019.xls-Sheet1-gene_name
Caption: We observed 196 proteins associated to asthma, 49 to eczema, and 40 to rhinitis. **S8 Table**  Complete list of all proteins associated to asthma, eczema and rhinitis.Gene names are provided as common (HGNC) gene names and protein names as UniProt accessions.(XLS)  Click here for additional data file
Genes (223): TIMP3 SCG3 CCL22 PPP2CA TGFB1 CDK2 PARVB CCL24 CFTR IKZF3 MAPK10 ZNF423 LCE3C HLA-DQB1 TMEM132D PARP1 ADO MICAL2 MAPK8 MMP9 CPNE4 EMSY NCF4 CCR5 DDX39B SMAD3 ACTL9 TENT5A HLA-DQA2 PRKG1 SLC25A21 PAX3 GSTA4 CCDC80 CXCL14 IL6 ATG3 IRF1 CACUL1 NOTCH4 PTGIR CD14 PPARA TMEM62 DNAH5 SELP LSAMP LRRC4C MKLN1 DOCK2 CGN VEGFA SPINK5 COMMD10 PTGS2 GSTM1 NAV2 ADORA1 ARG1 STAT3 HLA-DQA1 SYNPR NEDD4L IL36R RAB39A TNXB FTH1 GABBR2 TNS1 TNKS MYBPH NR1D1 FLG IL10 IFNG IL4 EDN1 PKP1 SLC22A5 CST1 LBH POSTN CAV3 ACO1 HPSE2 SELE TBXA2R GLB1 PHF11 IL21R HLA-DPB1 ERBB4 RORA KRT19 B4GALT1 ALDH2 AKAP6 CCR3 VAV3 RAP1GAP2 RAD50 CAT AREG CXCL10 CARD11 TNC NQO1 BEST1 HNMT GAB1 IFNL3 NOS2 NPY ICAM1 MMP10 S100A8 NAV1 TNF ADGRB3 CYSLTR1 LTC4S IL1B MYB TRPA1 SCGB1A1 IL33R PDE4D RAB5B IL1RN IL6R PTGDR2 XIRP2 CXCR3 CRCT1 PYHIN1 BCL2 EYA2 VIP IL5 NRDE2 CYSLTR2 PIP5K1B CHI3L1 CREB5 ARG2 TLR1 IL4R CCL2 XPR1 VNN2 DCLK1 SNRPB2 THRA HLA-DRA CCL17 IKZF4 ADAMTS1 EPB42 TSLP CCL11 RNF111 SLC30A8 CRB1 ADRB2 RNASE3 PMEL LTBR PSAP ZMYND8 IL13 CCL5 ORMDL3 BGLAP GPSM3 CDHR3 SOCS3 GSDMA HERC2 WAS WDR36 PINX1 ATF6B NPSR1 HMOX1 PLAU KIF3A MAVS HAVCR1 POLI ZNF365 HRH1 SCNN1A IL33 HLA-DPA1 VNN1 HLA-G RAD18 IL12B PTPRD ABI3BP ALB IRAK3 TNIP1 HSD11B2 MTUS2 PBX2 NRG3 LAMA1 IL2RB CTNNA3 THBS4 AGER ALOX5 ADCY2 IL18R1 PLA2G7 GSTP1 HLA-DRB1 G2E3 GRIN2B AP5B1 MUC7 PDE4B

Column: pone.0179125.s023.xls-Sheet1-Gene_name
Caption: disease are shown in Table 3. The complete list of candidates is shown in **S12 Table**  Complete list of predicted disease-associated proteins.Gene names are provided as common gene names and protein names as UniProt accessions. NetZcore prediction scores are shown as z-scores. Proteins are ranked according to their average z-score for all diseases. Empty cell: the protein was not predicted to be associated with the disease with z-score > 2.31 (corresponding to P < 0.01). Exp: the protein is experimentally known to be associated to the disease. Proteins predicted (or experimentally known) to be associated to more than one disease are candidates to multimorbidity.(XLS)  Click here for additional data file
Genes (775): CENPE B2M ZXDC KIF3B PRKCQ CCL27 NPY2R SLC10A2 CTSB CTSL LILRB2 CHRNB2 RFXANK INSL5 TAP2 BCAS1 SLC14A2 ACAA1 HLA-DPB1 KIR2DL3 GLB1 IFNAR1 IL23A JAK1 GNG4 GC PDCD1 CTSS KCNJ6 GPR26 IL10RA RAB4B IL20 IFITM3 PCSK7 NFKBIZ PRTN3 ARF5 CSTB IFNGR1 CXCR4 HLA-B DYNC1H1 GNG12 SIGLEC7 ACSL1 PCSK6 AP2M1 SLC27A4 GNB5 ACSBG2 CPT1C SOCS7 GALNT12 SOCS5 SH2B1 GGA1 CTSZ PTS HLA-DRB5 RORC GALNT3 GPI SIGLEC10 JAK2 LBP PRC1 GALNT2 IL6R CD200R1 GNG2 PLP2 KIF2B CST3 IL1RAP KLC3 KIF2A CANX BACE2 VAMP8 CCL4 CXCR2 CTSE SEC23A DCTN3 GALNT10 AP1G1 HLA-DPA1 IL18BP KRABD2 TXNDC17 HLA-A TUBA8 B4GALT6 ACTR1A MICA IFNL1 CYP2C18 CCL18 ACOX2 NLRP7 CD200 HLA-DRA CYP4A11 MTF1 MCFD2 LILRB1 BLOC1S6 LGMN ACOX1 PGC LIPG APOBR SCP2 TUBB6 AGTR2 AP2S1 GALNT7 FREM1 SLCO1B3 SLC22A6 NEBL RXFP4 KIF5A MBTPS1 CCL21 NRBF2 EOLA1 ROR1 LAMP1 EHHADH SNAPIN SPINK7 ADA THOC7 RAB4A IL26 ELP6 HLA-DMA TUBB8 IFNAR2 MPL UGCG GALNT5 CISH SPR SLCO1B1 OGN PDIA3 GRAP2 CD1B CD3G AP2B1 B3GNT6 TPCN1 TUBB3 SP140 IL20RB CCL25 CTSH TYROBP IL1A IGF2R RCVRN DYSF IL3 CCL2 IL2RB FYB1 HLA-C ANGPTL4 CAPNS1 ATP2A1 IL15 ADAMTSL1 AP1S1 SIGLEC9 ZAP70 GNAL SPAG5 HLA-G PIGT YBX3 CLTA MECR ARF3 FABP6 ULBP1 TSPYL2 NAGPA KIF4A IL19 DYNC1I1 ADIPOQ CD300LF GGA2 DPP6 YIPF6 DCTN6 HSPA5 PCSK5 DNM2 AP1M2 DUSP21 CYP2E1 LIPA CSK CTSV MAGEA1 IFNA8 RBSN LASP1 EHBP1 DNASE2 KIF6 CCL7 DEFB103B RAB7A AFTPH SIGLEC6 GALNT14 SAR1B CX3CR1 MPIG6B IL37 XCL2 POFUT1 RAET1E CCL13 BICD2 IFNA4 CD247 CPVL CXCL12 ME1 IL17RC DBNL PILRA HIP1R KIF22 PRLR DNAH5 KIF11 CD274 PRAF2 CPD ACKR3 KLC1 AP3D1 GCNT1 GLG1 ALPP CYP2C8 CCL20 STARD5 CCRL2 KLK5 PPY FADS2 DNAH7 REG1A LCP2 IL12RB1 GNAI3 HLA-DRB4 IL24 SLN CRLF2 GNS GALNT1 B3GNT5 CCL14 CTSD CSF3R TYMP CXCL2 IL20RA ULBP3 POGLUT1 CCL3L3 DCTN2 SEC24A SCD5 LDB2 CYP1A2 KLC2 ITK NEK8 TXNDC5 CD28 B3GNT8 ATP6AP1 GHR PHF11 GNB4 MICB PRDM10 BCKDK SPTBN2 LNPEP SERPINB1 CASP14 TFDP3 IFNB1 MEA1 PTCD3 LUM SH3GL2 CSF3 LPCAT3 IL3RA NLRP2 NLRP10 RAB5C HMGN2 GNAQ ZP3 BLOC1S1 IL5RA KIF15 CYP1B1 SNX5 NAIP UNC93B1 CCR10 TYK2 PRB3 ACKR2 AP3B2 ELP5 IFNLR1 CCL23 GNAS TIMP3 MORC4 ACSL3 CCR2 HLA-DOB TUBB1 GNG11 HERC1 GRK6 AIM2 SEC23B KCNJ5 IFNA14 CCR1 SNX2 SLC12A6 CCL8 AP2A1 TUBAL3 THOC2 TUBB2A ZXDA APOBEC3F LAT PARP14 SPG21 B3GNT2 CXCL11 SLC10A6 AP3B1 DNAH8 NFYB OSMR UCN3 LFNG IL18RAP SIT1 THOC3 DTX3 IL2RG PNOC BACE1 NNMT DUOX1 CD1A RPGRIP1L KLRD1 CARD18 IL22 SULT1E1 SOCS2 CXCL9 DPP10 GAL M6PR GALNT4 B3GNT3 MRPS12 DCTN4 IL21R IL22RA1 HSPB9 MLEC MRPL11 PTPN22 BCL7A SEC24B DYNLL2 IFNA21 VCAN CYP27A1 ABCC3 ST6GAL1 GALR2 GRK4 CX3CL1 VSNL1 EPHX1 ARF1 IDE TPD52L2 KIR3DL1 LIFR RACGAP1 HLA-DQB2 ACTR1B CCR8 CARD16 SLA2 CPT1A MRPS31 CPT2 TGOLN2 IL27 PTPRE PPIP5K2 IL15RA PIGU PYDC2 PLEKHM2 EHD2 PPBP TAP1 AP4E1 SEC31A CCL3 TUBA3E MAL2 DYNLT3 LAMP2 AQP4 DPP4 PYCARD KIR2DL1 STAT2 IL13RA1 CCR4 KIF2C DYNC1LI1 AP3S1 GOLGA7 DNM3 PADI2 DEFB106B FCRL3 SMYD3 SST SEC24C CCR9 IFNA17 AP4B1 C1GALT1 GRK7 MT2A KLK7 ACTR10 DYNC2LI1 GNA15 CD164 CXCL6 MFNG THOC5 GNB2 KCNJ3 IFNA7 THOC6 STAT6 IFNA10 MAP4K1 AP1S3 JPH2 MT1G CTSF OSBPL1A MTUS1 TUBB2B SEC13 SLC26A8 PITPNM3 SYNRG CBLC DEFB4A NFYA KIF5C FCGRT SERPINB5 ELP3 STAT4 CYP1A1 AP4M1 IL11RA PNPT1 XCR1 SLC2A2 PTPN11 GPAA1 PLIN3 CLTCL1 IFNA5 DYNC1LI2 CXCR1 ZFP91 GBP2 CCL16 CYP7A1 CSF2RB TAPBP PRL CHRNA4 DYNC1I2 PF4V1 PAG1 CSN2 SHTN1 RFXAP NTNG1 ECEL1 CCL15 GK GNA11 KIR2DS4 SEC31B HLX CCL28 SLC31A2 TBC1D8B NFYC AMN NPBWR1 TMED2 EPO CXCL1 LILRB5 NPC1 HPCA MRAP LAIR1 CHM CTSA CMKLR1 CLIC3 GALNT16 CYP4F8 KCND3 CD3E IFNA6 OMD WARS1 PTPRC KIF20A GNB3 HPX CD86 DCTN1 KLF6 IL2RA KLK14 IL23R GH2 BLOC1S4 CCL1 IDO1 AGA CD3D DNPEP MYZAP PRELP IL13RA2 IFNA2 PTPN6 ELP2 CD48 S100P RFX5 XCL1 THBD KIF3A IL22RA2 CALY KIF23 NUMBL SPIDR HLA-DRB1 TREML1 SOCS4 ATP2A3 CTSK IL18 NPBWR2 MEX3C IRAG2 BEND5 IFNGR2 CSF2RA NLRC4 CTSC NECAP1 AAK1 AP1M1 KLRC2 ZEB1 ACADM GRK2 CCL26 ZNF395 RILP KERA CEACAM6 CYP2C19 CXCR5 IL12B KIFAP3 IL6ST ALOX15 PF4 ACKR4 IFNK CD74 CLCF1 PDCD1LG2 DUSP7 FFAR4 GNG10 CLTC LILRB4 ELP4 VAMP7 CNP DYNLL1 NFATC3 VAV1 ROS1 SAR1A AP1S2 PICALM IL7R RGS1 NME7 KIR2DL4 HMGCS2 ANKRD27 IL11 GRK3 THOC1 RARRES2 SCD SLAMF6 ACOX3 CALR CUBN GAK MLKL GALNT11 IRF5 IL10RB GALR1 ST6GALNAC2 UMOD CXCL8 SRFBP1 ICOSLG GH1 EPOR IL21 EEA1 GNB1 ARMC6 NEU1 IFITM2 DNAI2 BLOC1S3 IL12RB2 GGA3 DNM1 GRK5 ST3GAL6 PYY SP110 NPW KIF5B CXCL5 PADI3 CD4 PDZK1 RIN3 P2RX7 CCL19 ARHGEF10 SIGLEC11 OSM SEC24D AQP7 KIR2DS2 KIR2DL2 HLA-DRB3 ARFIP1 HLA-DMB CYP3A4 NPY1R KLRC1 SNX9 PACS1 DCTN5 HLA-DOA CHRNA7 AP1B1 IL4R LEPR TMED1 NIFK GNAI2 OGDHL GNG7 CYP2C9 LEP DUSP26 PLTP PCSK1 IDO2 DDX60 CST5 LAX1 CD8A SNX33 GNAI1 IFNA1 MT1H PI3 KIF18A KATNB1 CXCL14 NPB DBI AP2A2 DNAJC6 ACKR1 IFNW1 TPD52 CD80 PIGS DYNC2H1 GNG5 SERPINB3 ACSL4 JAK3 CXCL3 CTF1 IL12A DUSP18 CNTFR KIF3C FLG2 TPD52L1 KLC4 ACSL5 FMOD IL7 OLR1 SH3BP2 USP37 LCK GRK1

Column: pone.0179125.s016.xls-Sheet1-Common_gene_name
Caption: Table. The complete list of multimorbidity-associated proteins returned by Génie can be found in **S5 Table**  Multimorbidity-associated genes obtained via the Génie data mining tool.Columns are as follows: Query: PubMed query used; Rank: position (rank) of the gene (ordered by ascending FDR); GeneID: gene name; n: number of PubMed abstracts manually associated to the gene; n_pos: number of PubMed abstracts that Génie has selected at P < 0.01; FDR: False Discovery Rate; Top 10 PMIDs: top 10 PMIDs for each gene, together with the associated p-value. More information at http://cbdm-01.zdv.uni-mainz.de/~jfontain/cms/.(XLS)  Click here for additional data file
Genes (277): ALOX5AP TLR9 LTC4S IL17RB NALF1 HNF1A DRD4 IL13 NR3C1 IL9R DRD5 LTA DCBLD2 GSTM1 TLR2 RNASE2 CCL26 APOE CYSLTR1 RAD50 PLA2G7 SHBG SLC6A3 IL15 TNFRSF1A TPSAB1 IL1A TAP1 GSTA1 CCL22 CD14 IRF1 IL2RB STAT4 DBH SETDB2 IL4 IRGM IL1RN FLG SLC30A8 CCL1 CRP IL2 TPH2 CCR2 CTLA4 PPARG IL4R MEFV VEGFA NOD1 IL17A IL18 CCR3 PDE4D IL10RA IL3 PTGDR CHRNB4 MBL2 CCL28 CCL8 IGF1 FCER1A SLC6A2 COL26A1 NOD2 GATA3 SCGB3A2 HTR2A UBE3C PTGDR2 CCL11 HLA-B NLRP3 ADRB3 SPP1 HP SERPINA1 CYP2E1 HAVCR2 RETN CCL18 TOMM40 BRCA2 PON1 HNMT SFTPA1 ADAM8 NOS3 GSDMB PTPN22 C3 IL10 EPHX1 CFTR IL25 TLR10 IL9 MC4R IL6R CXCL8 TRPV1 MUC5AC FKBP5 CCR5 ADIPOQ NAT2 ALOX5 ADRA2A TLR8 TLR3 HLA-DRA CCL5 CSF2 ID2 IL13RA1 IL12B CYSLTR2 FTO IL1B RNASE3 DRD2 NAT1 HTR1A PHF11 TLR7 GC NOS1 IL31 TBX21 MS4A2 MMP12 IL18R1 FCER2 LEP IL21R NTRK3 PTPRE TBXA2R VDR CDKN2B RORA RGS5 PCDH1 LEPR TGFB1 STAT3 SCGB1A1 HAVCR1 IFNG DRD1 LTB4R CYP1A1 IL17RA HLA-DRB1 IL1R1 HYKK ADRB2 FADS2 ICOS ARG2 HMGB1 COMT HFE LPP CX3CR1 ALOX15 STAT6 PTGER4 C5 IL6 MUC7 CHIA NGF APOA5 GNB3 CCL27 PTGS2 BDNF EPX TGFBR1 IL12A BPIFA1 ADH1B SERPINE1 GSTT1 NPSR1 APOB GSDMA HLA-DQA1 P2RX7 CLC F5 IFNGR2 IL1R2 TGFBR3 IL5 LPA BTBD9 CD86 C5AR1 CD48 POSTN HTR1B CFH CHRNA3 IL23R TNF NQO1 CCL23 HDC RBP4 GSTP1 IL12RB1 HLA-DQB1 ICAM1 COL6A5 TIMD4 FADS1 MAOA LRRC32 MMP9 DOCK8 MTHFR ORMDL3 SLC6A4 CD28 TLR4 FOXP3 TNFSF4 DEFB1 ADAD1 CHRNA5 SPINK5 TLR1 ACE DPP10 CAT C3AR1 TLR6 LTA4H CCL2 HLA-G GPT EMSY APOA1 IL5RA ADAM33 CCL24 ARG1 IL16 IKZF3 GSTO2 IL33 CRHR1 CSMD1 EDN1 CMA1 LCE3B CHI3L1 IRAK3 IL33R NOS2 CCL17 IRAK4 BRCA1 ATG16L1 MC1R KCNMB1 CHIT1 SFTPD HLX FCER1G HLA-C TSLP

Column: pone.0179125.s024.xls-Sheet1-Gene_name
Caption: Table 3. The complete list of candidates is shown in S12 Table (and in **S13 Table**)  Complete list of predicted disease-associated proteins (GWAS-derived data excluded).Gene names are provided as common gene names and protein names as UniProt accessions. NetZcore prediction scores are shown as z-scores. Proteins are ranked according to their average z-score for all diseases. Empty cell: the protein was not predicted to be associated with the disease with z-score > 2.31 (corresponding to P < 0.01). Exp: the protein is experimentally known to be associated to the disease. Proteins predicted (or experimentally known) to be associated to more than one disease are candidates to multimorbidity.(XLS)  Click here for additional data file
Genes (849): DYNC2LI1 PF4V1 RAB27A KLK14 GPAA1 SERPINB3 IL10RB HRH4 GHRH PTH2R OGN KCND3 RRH PLP2 CAPNS1 TBC1D10A PDIA3 HLA-DRB5 PPY PDCD1 PRSS3 CXCR2 RAB11FIP1 GNG5 GLG1 ACOX3 DNPEP PROZ RFXANK LCP2 IFNA4 CTSC GNAI1 GRM6 RAB11FIP5 LNPEP SEC24C DCTN5 MRC1 LAMP1 PROKR1 SRD5A3 SST CYP1B1 ELANE NTSR1 JPH2 CTSL JAK2 AP4M1 HTR1D RPAP2 AHSA1 TACR2 CYP4F8 IL6ST GAL RAB11FIP4 LPAR4 NLRC4 DUSP21 SLCO1B1 DNM3 GRK4 CXCR4 PLTP CTSS ROS1 GNG11 IL15 TAS2R7 MEOX2 PRKAG1 C1GALT1C1 CCK IL15RA KIF5A PYCARD SNAP29 PLA2R1 PIGU CTSE GRK3 AP1S2 TSHB CX3CR1 SCARB1 SERPING1 FFAR3 GRP SCT ACKR3 PROC DPP6 AP1M2 GPR50 KRI1 LILRB2 KIR2DL4 ASPN PDCD1LG2 XCL2 GNB5 ACTR10 LIN28B KLK1 MRPL11 CCR4 IFNA10 AP1B1 GALNT14 PTAFR SIGLEC9 IFNA1 CXCL3 ACSL3 GOPC IFNLR1 MTNR1B EDNRB CPT1A SLC26A9 PPEF1 CCR9 IFNAR1 LUM RAB7A UTS2R TSLP AP2M1 BNIP1 PTH2 NHERF1 HPCA IAPP DYNLL2 EDN2 LPCAT3 GNRHR TAP2 HCAR2 NPFFR2 LIFR GGCX GNB2 ADCYAP1R1 CD3E GNAL CD8A RLN3 HLA-DRA GRK7 KIR2DL3 IL20RA IL23A RHO AP1S1 SLC38A12 HLA-DRB1 VIPR2 ZFP91 VASN NMBR ABCC3 HLA-DRB3 GNAT1 LILRB5 GALNT7 EPHX1 TAC3 GABBR2 NAIP OPRK1 KCNJ1 PLEKHM2 IL20RB MPL CCL16 TYROBP IL11RA ADRA1A VAMP4 CCL2 TAS2R14 IL18 RAB27B TACR1 IL2RG KLK3 WDR6 RGS1 P2RX7 IFNA5 LIPA GAST IL20 GOLGA7 MARCHF2 GNA15 CNR2 TAS2R4 KIF22 NMB SLC27A4 SSTR1 AVPR1A DCTN4 TYK2 GPSM3 ALOX15 CCL3 RNH1 SAR1B S100Z YKT6 ST3GAL3 NLRP7 FSTL1 STX7 CXCR1 AMBP XCL1 PRKAA1 AP1G1 APOA5 CBLC SLC10A6 PROK1 MBOAT4 CCL25 CYP7A1 GPI CD3G CXCL5 SOCS2 IL18R1 CXCL6 PREP DRD1 RPGRIP1L GNAI3 CALCA USP37 SCD5 MTX2 CLTC PTX3 IL12RB2 BRS3 ST6GALNAC2 DEFB4A GHSR CCL26 ACOX1 DBI EHD1 CCL1 IL4R TAS2R13 SLC22A11 IFITM2 SEC23A AP2A2 ABCC2 CCL4 GPER1 MAP4K1 BCAN PDZK1 ARF1 IFNW1 KIF5B PENK PRSS1 DYSF UTS2 ACKR4 NTSR2 UCN3 FPR1 CST5 RFX5 ACSL4 LILRB4 KLRD1 DRD4 IFNA17 DUSP7 HPX HLA-DMA CLTCL1 MRPL45 GK SEC31A AP2A1 VTI1B PRTN3 P2RY6 PRL SOCS5 B3GNT5 C1GALT1 GRM7 IL12RB1 CXCR5 GALNT3 IL2RB IFNGR1 RAB25 HLA-DQA2 IL37 GNG12 SRD5A1 TAP1 VPS45 SPTBN2 HTR4 PRB3 CHRNA4 IFNA6 SCP2 IFNA8 HTR7 NRBF2 CCL24 FADS2 KLC2 CYP27A1 IFNA21 COLQ CCL3L3 AGA CD3D AMN RXFP2 CCL23 ENTPD2 KIF23 ACSL1 CRHR2 P2RY1 GCGR P2RY12 ACTR1B IL33R KLK5 IL13RA2 SNAP23 SEC24B MCHR2 KLC4 PHF11 LALBA STAT6 TUSC2 EDN3 AP1M1 PTH CASR CRHR1 TAC1 SLCO3A1 CCL19 PIGS CCL21 RGS5 ADA SH2B1 PTGFR ACHE TAPBP SOCS4 DYNC1LI2 CYP2E1 GALNT4 IL13RA1 ME1 CNP CTSH B3GNT3 PODXL C5AR1 MC5R FURIN RILP C5AR2 GALNT5 CPA3 HLA-DOB ECEL1 GNAI2 GNAQ ANKRD27 CYP4A11 NPB MLN IL21R HEBP1 EOLA1 MRAP OPN3 CALCRL GRK5 HBA2 XCR1 B3GNT6 IRF5 PF4 GALNT1 ADAMTSL1 IL5RA RFXAP CYP2C8 ENPEP KIF3C DHX40 CPT1C CYP3A4 CXCL2 HLA-DQB2 HLA-DMB DEFB103B CD28 APOL1 FCGRT EMCN GPR26 PIGK CARD18 CD200R1 MTUS1 CCL7 APLNR GH1 IL22RA1 CUBN SLC31A2 RNF185 CCR8 RXFP1 DPP10 KIF5C PACS1 CCL28 TMED1 TACR3 CYP2C9 IFNA14 SRD5A2 SH3BP2 C1QTNF1 B3GNT2 HTR2C TNFSF15 BRSK2 DUSP10 IL22 LDB2 KIR3DL1 DDX60 RGS11 RAB11FIP2 HLA-DOA OPRD1 AGTR2 UMOD HRH1 AVPR2 ACSBG2 IFNAR2 NTS KCNJ10 VTI1A DMWD IDE DUOXA2 TRHR SLCO1B3 HMGCS2 DUSP9 RACGAP1 GH2 RASSF7 RGR FLCN CXCL8 KLC3 SLC22A12 GOLGA3 PRAF2 AP2S1 SLC4A8 UCP3 FASTKD2 GNB4 HTR1A IL18RAP GRM2 AQP7 CXCL11 PADI2 CCL14 HOXD13 OSBPL1A IL26 HP MCHR1 HTR2B GSTA2 GALNT16 PITPNM3 SIGLEC6 IL7 HTR1B GCHFR PRKAG3 KIF3B DUSP5 SULT1E1 KIFAP3 KERA GPR143 DCTN6 GABBR1 CCKAR IL23R ZP3 WDR36 PPBP BCHE GLB1 ANGPTL4 IFNA7 DDX39A CFHR1 OPN1SW GPR68 CTSD SLC26A8 PTPRE SLC10A2 PTGDR2 GNB1 STX6 CCR10 CALCB CNTFR HSD17B3 SSTR3 ELP2 CNR1 KIR2DS2 OLR1 GNG10 IL22RA2 CCR1 NPBWR2 CSF3 CD164 MASP2 APOBR SELPLG KIF4A CLTA CCL18 DEFB106B GRK6 DYNC2H1 KIR2DL2 PROKR2 CALR FMOD VSIG4 MYO5B LILRB1 SLC34A3 SLC26A3 IFNB1 SSTR2 SSTR5 CALCR CCL17 CX3CL1 PRSS2 KLC1 LASP1 DYNLT3 MTSS1 RCVRN PADI3 CSF3R CXCL9 KLRC2 B3GNT8 CCRL2 CCL20 CSK NPY1R STXBP2 BET1L OSMR ACSL5 GSTA1 MDH1 IFNA2 DYNC1I1 IDO2 NPHP1 PDZK1IP1 CRLF2 STX8 TRH SLC22A4 ST13 SPINT2 KCNJ3 CCL8 CTSG CYP2C18 B4GALT6 COTL1 KISS1R CALY GALR2 PODXL2 KIF20A GPRC6A NLRP2 CCL27 TAS2R16 NTNG1 PYY ACE2 DPP4 RGS8 AP1S3 JAKMIP1 OPRL1 ADIPOQ PRKAA2 RXFP4 RAB11B CD274 RAMP1 SCD LPAR6 KCNJ15 GALNT11 KIR2DS4 SEC24A INSL5 GNA11 GHR OPN5 GNG2 KIR2DL1 PRDX6 CTSV FYB1 CPB1 IDO1 NHERF4 ADRA1B PIGR DRD5 TAS2R9 ACKR2 OR1D2 F7 PRDM10 LTB4R SLC36A1 CLIC3 DUSP19 GNB3 RLN2 ALPP CXCL1 KLK7 GPR55 PROK2 DCD PIGT GALNT10 GHRHR CYP2C19 FREM1 CTSB RGS18 KCNJ6 ZAP70 TAS2R10 GALNT12 CD74 OMD IL24 NPW CLCF1 IL21 IFNGR2 PAG1 DDX10 STAT2 CISH CCL13 SPINK7 WDR26 JAK1 PRDX4 ZFP42 GNG4 SUCNR1 PTH1R DERL3 GALR1 IFNL1 GRK1 KLRC1 CTF1 AMFR LEPR CYP1A2 TPCN1 CFHR5 GNG7 DBNL TAS2R8 ADRA2A IL3RA MC2R MASP1 PTPN9 MECR IL27 IFNK SLC22A5 CANX CPT2 SLC4A7 CRCP GPR119 STX17 FABP6 AP2B1 DUSP18 MC3R INSL3 CASP14 IL18BP OSM HCAR3 CCL15 EPOR HMGN2 PRLR PITX3 BRSK1 IL2RA PRKAG2 GCNT1 HTR2A NPBWR1 HRH3 HTR6 PRELP GRK2 ACKR1 CD300LF UBAP2 PNOC STX16 HLX GALNT2 CCL22 STX10 GNAS PRKAB2 YTHDF1 CHRNB2 BCL7A SLA2 CHRNA7 GIPR PMCH ADORA1 LGMN CCKBR NEK8 STARD5 NFATC3 KISS1 NME7 CTSA RXFP3 EHHADH KIF15 NFYC CARD16 TAS2R5 CYP1A1 RARRES2 FFAR4 PYDC2 HCAR1 ST6GAL1 HLA-DPA1 VAMP3 KIF11 CTSF PIK3R6 CXCL14 CUX2 ACOX2 PGC SEC24D P2RY4 IL19 CD86 JAK3 HCRT IL7R ACAA1 PTPRC GRM3 HLA-DRB4 IL6R PPIP5K2 SOCS7 IL12A CLCN3 CCR2 CTSK ACADM THBD NLRP10 RAB11FIP3 C3AR1 USP10 CXCL12 KCNJ5 TAS2R1 FARS2 NIPSNAP1 RAMP3 CD80 PTGER4 OPN4 NPY2R IL10RA
